Gene lists read by software from the paper's tables and supplementary files (Rummagene). Names were converted to human gene symbols, whatever the organism studied; row order is not kept.

Genes (32): TFAP2B, RPL27A, BDNF, NUDT3, MC4R, NRXN3, CADM2, KCTD15, TMEM160, GPRC5B, FAIM2, ZNF608, MTCH2, TMEM18, SH2B1, SLC39A8, NEGR1, GNPDA2, MTIF3, QPCTL, LRP1B, LINGO2, FANCL, TNNI3K, FTO, PTBP2, SEC16B, PRKD1, ETV5, DNAJC27, MAP2K5, SCD
Column: 12937_2025_Article_1168.nxml-Table_1-Gene

Paper: PMC12210471
